Paper: PMC12122901
Source: Rummagene, which extracts columns of genes from supplementary tables. Genes are given as human symbols even where the study used another organism, and not in the table's order.

Column: 41598_2025_1867_MOESM2_ESM.xlsx-Table_S1-hypermethylated_genes
Genes (389): CBFA2T2, MRAP, MAPK10, CMYA5, MLLT10, BLVRB, TRPV6, GSPT1, MAP3K13, H2BW1, CAMK4, ASPH, RYR2, FNIP1, SFXN5, TDRKH, CCL11, KIF21A, AGK, QRFPR, TNIP3, ARL13A, PALLD, AMMECR1, ALX4, CPNE4, BNIP5, ATP1B2, C10orf67, RAP1GDS1, CHUK, HMGA2, PARD3, COL25A1, NAV2, SORT1, ALPK2, TMED10, PPARGC1A, ADAD1, VSTM5, SALL3, AP1S3, KLHL13, S100Z, ATP10B, LRATD2, ATP7B, PRPSAP2, RPTOR, MAGI2, SKAP1, IRS1, SECISBP2, PRSS23, ZBTB8A, ADAM20, LIPF, CUBN, TRAP1, DNASE2B, HDAC5, LRTOMT, NCKAP5, CLCN3, NOVA1, SHROOM3, TEAD1, NOMO1, CEP76, SLC30A5, PRCP, SLC22A24, KCNC1, RABGAP1L, ZMAT1, C5orf22, SEC14L1, SLC26A3, RHOBTB1, MTNR1A, FREM2, PLPP3, IRAG1, ABI1, NEBL, CNIH2, NAPA, CMSS1, PELI2, ADD3, IL6ST, MYL7, RNF182, AKR1C3, DGLUCY, RSF1, SCAND3, GUCY1A2, ANKRD12, UBAP2, FNDC3B, MPHOSPH9, BMP3, PTRH2, ZIC4, COL4A3, THSD4, MACROD2, KIF18A, HLA-E, NDST1, MYOCD, SMARCA2, RPL3, TRPM3, PARP4, INTS6L, OR4M1, GRAMD1B, ARHGAP21, PXT1, AFF4, ABCA1, PKIG, C4orf51, DAAM1, RAD51B, IL4, RAG1, WWC2, RPE65, TMEM237, ITPKB, EIF4G3, GZMK, ZNF180, ZNF292, TAF4B, CCDC198, SLC38A8, TRPC5, TUBD1, MCF2L, TRAF6, TEN1, CCDC89, CYTH1, CREB3L2, USP7, C11orf58, NCOA1, MGST2, MTF2, ETFBKMT, SH3RF1, JPH2, AGBL2, PDGFD, JAM3, MOV10L1, GPAM, SMG6, ZDHHC13, ADAM19, WNT10A, EHMT2, TCAIM, BDNF, PHLDB2, IQGAP2, DHTKD1, NIPAL2, CD1A, G2E3, WWOX, TBCD, UBAP1, RAB11FIP2, ULK4, TENM4, IQCB1, JMJD1C, PROM1, COL4A2, FBH1, GTF2IRD1, ASB17, OXR1, IGF2BP2, GOLGA4, UFL1, TMPRSS4, GOSR2, RBM20, OVCH2, SLC38A6, TSPAN6, ANO5, ZBTB10, SCPEP1, UNC50, NOP2, PAPPA2, SON, CACNA1A, HERPUD1, ATXN2, KCNB2, HECTD1, DLGAP1, DMAC2, PIKFYVE, SLC2A13, STARD13, POU2AF3, SLC1A2, XRN1, GLI3, SPOPL, KCNT2, AGTR2, DAB2IP, EYS, CCSER2, IKZF2, NDUFS6, PPP1R3C, ANK3, EFCAB13, LIMA1, MORN4, NBL1, PRKCA, SGO2, TPH1, CARD6, CUX1, PARN, IARS2, SPINK2, GASK1B, CARD18, ASF1B, ADAMTSL3, ADGRE1, FOLR2, COL11A2, ARHGAP6, CAMK1D, STXBP6, ITPR1, MTUS1, SLAIN2, PHF3, FAM117B, CCDC57, ATP1B3, UBTD2, CORIN, KIAA2012, CNOT10, PCCA, ERLEC1, ANGPTL2, WDR25, NR3C1, TENM2, PPEF2, KLHL3, RIMS4, MAEL, RNASE11, SHCBP1L, AQP11, CALD1, LRMDA, DHX29, NFIA, DENND2B, DNAH12, PURG, FOXP1, SNX10, EHHADH, L3MBTL3, CDCA8, CFAP299, C12orf76, HINT3, ZDHHC17, RASAL2, MYPN, DIS3L2, ARMS2, GRB10, THEMIS, SYTL4, AFTPH, PHF20, PALM2AKAP2, ADGRL3, ALPL, KAT6B, CPEB4, MCC, RENBP, RREB1, DCLK3, ZDHHC7, CPLX2, PDZRN3, DMAC1, ADARB1, TRIO, PTPRR, CYP27A1, BMP2K, MYO1B, STRN3, CTDNEP1, LDLRAD3, GIGYF2, GABRB1, KIF5B, TDRP, PRDM2, RAD21, OPCML, FADS6, NKD2, GRM8, CBFB, RHAG, PSMC1, TM2D1, TMX1, RAPGEF5, ITIH2, GRK7, MROH7, HSPA1L, CNTN2, ASH2L, SLITRK3, SLC16A12, GNG2, KRT73, PDE5A, ALDH9A1, SLC17A3, CMIP, LIMCH1, OR8J3, KCNE1, FRMPD4, ADAM23, USP9X, BMPR1B, CWC27, PDE3A, BBS2, NSD3, ARK2C, FREM1, IER3IP1, ZCCHC9, MYH11, ROBO1, DNAAF4, CDH17, RAPGEF6, ZMYM5, SEC16A, MATR3, CD96, NPY2R, CCL8, PIK3CA, CSMD2, GRAMD2B, ITPR3, GAP43, RMDN3, AMBRA1, C1QTNF1, OR4D10, PKP1, TET3

Column: 41598_2025_1867_MOESM3_ESM.xlsx-Sheet1-hypomethylated_genes
Genes (150): MAPKAPK2, SNTG1, FAM135A, PTPRE, CDK19, NAPRT, TRIM66, DLK1, SLAIN2, DISP1, GPHN, ARAP1, LGI1, TLL1, ABHD17B, STIM1, HTR2C, TASOR2, PTGFRN, VSIG1, PTEN, LRP1B, HCRTR1, FNIP2, PDE3B, TNRC18, KCTD16, CSMD1, ARID1A, DAB1, COL23A1, NUP153, TNC, RASSF6, WASL, LPP, CDKAL1, CLEC1B, FGF14, ESRRB, RTL4, ANTXR2, LRBA, FRMD3, ZNF157, ZRANB1, AGAP1, OLFM3, CA5B, SLC36A1, RPS7, LCE1B, CHSY1, GRAMD2A, ATP1A1, C2orf80, VWA5B2, CHKA, ZNF626, DNAJB12, MEI1, DPF1, EHD2, SYTL5, ESR1, DMRT1, TPD52L2, IGF1R, SORBS2, VPS13B, ISL1, USP45, ZFAND6, PGM1, GMDS, GPR6, ATP10B, OR52I1, TYRP1, PRR16, ASAP1, B4GALT6, KCNJ3, NRXN3, CCM2, NEBL, RGS4, MAGEC3, NRK, SGCZ, OR52M1, HLA-DOA, RBM17, ROBO2, SLC25A21, MAP3K9, TAF5L, ARHGEF6, EXOC6B, CD38, CYP2C18, PHLPP1, HADH, AMER2, EEF2KMT, ITCH, RAPGEF1, PLCH1, MYO3A, CRTAM, CAMK2B, ITGBL1, AMZ1, ST8SIA2, PLPP1, SCLT1, RBFOX3, SORCS2, RREB1, CDC42SE2, PABIR2, NRSN1, CADM1, NGFR, SLC27A6, WWC2, TNIP3, SVBP, ALOX5AP, PPP4R4, SIDT1, TLK2, GALNT9, KRT6B, ABHD2, NPFFR2, THNSL2, RIGI, MAP2K4, DDHD1, TBX4, MYBPC2, QSOX2, PPP6R3, ZBTB8A, LCE5A, TNXB, PLCG2, TFAP2B, AGTR2
